Source: Rummagene, which extracts columns of genes from supplementary tables. Genes are given as human symbols even where the study used another organism, and not in the table's order.

Genes (5): ERBB2, FOLH1, KLRK1, MUC1, ROBO1
Column: 12943_2023_Article_1723.nxml--Targeted_antigen
Caption: receptor (NKG2D), MSLN, HER2 and MUC1 are registered in ClinicalTrials.gov and summarized in Table **3**  Clinical trials of CAR-NK cell therapy in solid tumors (ClinicalTrials.gov)ROBO1MUC1Claudin6NKG2D5 T4MesothelinPSMAHER2MICA/B

Paper: PMC9885707
